Paper: PMC9013041
Gene lists read by software from the paper's tables and supplementary files (Rummagene). Names were converted to human gene symbols, whatever the organism studied; row order is not kept.

Column: 13046_2022_2348_MOESM1_ESM.docx-3-Antibody
Caption: Primers (Table S**1**)  Additional file 1: Supplemental materials. Figure S1. IL-32 expression levels in human ESCC tumor and peritumor tissues from GEO cohorts, (A) GSE23400, (B) GSE20347, and (C) GSE45670. Data are represented as mean ± SEM. Student’s t-test, *P < 0.05, ***P < 0.001. Figure S2. IL-32 mRNA expression was measured with qRT-PCR in ESCC cell lines and immortalized normal esophageal cell line Het-1A. Data are represented as means ± SEM. Figure S3. IL-32β is the main isoform in ESCC tissues and EC109 cell line. (A-B) IL-32 isoforms were confirmed by DNA sequencing in ESCC tissues and EC109 cell line. (C) Summary diagram described the primers distinguish β, γ and θ isoform of IL-32. (D-E) qRT-PCR assay proved IL-32β was the main isoform in ESCC tissues (n = 9) and EC109 cell line. Three independent experiments were carried out. Data are represented as means ± SEM. Figure S4. MTT assay was performed to measure the growth of EC109 shNC, EC109 shIL-32, KYSE150 vector, and KYSE150 IL-32β cell lines. The data are representative of three independent experiments and represented as means ± SEM. Figure S5. The IL-32 expression and migratory ability of ESCC cell lines. The expression level of IL-32 in ESCC cell lines were detected by ELISA (A) and Western blot (B) assays. (C) Transwell assay was performed to detect the migratory potential of ESCC cells, including KYSE150, KYSE450, EC109 and EC1 cell lines. Five fields were included per assay, and the experiment was repeated three times. Scale bar, 100 μm. Data are represented as mean ± SEM. Student’s t-test, ***P < 0.001. Figure S6. IL-32 and immunocytes in Pearson rank correlation analysis. RNA microarray data was used for analysis. The population of immunocytes were analyzed by xCELL. The expression values of IL-32 were normalized. Pearson’s rank correlation test, *P < 0.05. Figure S7. IHC images showed that IL-32 was highly expressed in the cytoplasm of ESCC cells and was significantly higher in the tumor nest compared with the non-cancerous tissue. Scale bar, 50 μm. Figure S8. The phenotype of induced MDMs. The subset of MDMs were identified by CD14 and CD11b. Figure S9. Malvern spray analyzer showed the size distribution of staining and unstaining EV derived from EC109. Figure S10. MDMs cocultured with EV (50 μg/mL) derived from EC109 shNC, EC109 shIL-32, KYSE150 vector and KYSE150 IL-32β for 72 hours. FACS analysis showed the proportion of M1 macrophage determined by CD14 and CD80. The data are representative of three independent experiments and represented as means ± SEM. Figure S11. Expression of IL-32,TGFβ and IL-10 in ESCC. The expression profile GEO ESCC dataset (GSE75241) was used for analysis (n = 15). Data are represented as means ± SEM. Student’s t-test, ***P < 0.001. Figure S12. MDMs were treated with recombination IL-32β and M-CSF at 50 ng/mL for 48 hours. qRT-PCR was performed to detect the expression of M2 macrophage-related genes (IL-10, Arg1) and M1 macrophage-related genes [...]
Genes (7): PTK2, STAT1, GAPDH, STAT3, CD63, TSG101, STAT6
